Paper: PMC8872578
Source: Rummagene, which extracts columns of genes from supplementary tables. Genes are given as human symbols even where the study used another organism, and not in the table's order.

Column: ijerph-19-02279.nxml--Code_Item
Caption: four items should be removed due to their poor value (K8, K17, K18, K20) (**Table 2**)  Validity and reliability analyses for knowledge constructDifficulty Index (p)K1K2K3K4K5K6K7K8K9K10K11K12K13K14K15K16K17K18K19K20pKR20 = 0.78
Genes (14): KRT1, KRT10, KRT14, KRT15, KRT16, KRT17, KRT18, KRT19, KRT20, KRT3, KRT4, KRT5, KRT7, KRT9
